Gene lists read by software from the paper's tables and supplementary files (Rummagene). Names were converted to human gene symbols, whatever the organism studied; row order is not kept.

Genes (6): GAP43, KIRREL3, LOXL2, LRP1B, MAPK1, PSD3
Column: cancers-13-01510.nxml--Unnamed_0
Caption: gender, residence area, survey year, body mass index, daily energy intake, education, and income (**Table 3**)  The characteristics of the ten genetic variants of genes in thyroid cancer used for the generalized multifactor dimensionality reduction analysisDIRC3UBE2V1P14LSAMPTAPT1SH2D4AENTPD4MST131PRR10PCNPP3PPM1F

Paper: PMC8038131
